Paper: PMC9886283 (part 101 of 238)
Gene lists read by software from the paper's tables and supplementary files (Rummagene). Names were converted to human gene symbols, whatever the organism studied; row order is not kept.

Column: Table1.XLSX-target_module_dn_symbol-Unnamed_57
Caption: Click here for additional data file
Genes (2307): AAAS AAR2 AARS1 ABCA7 ABCB6 ABCC2 ABCC5 ABCF3 ABCG2 ABHD18 ABL1 ACACA ACAP2 ACAT2 ACKR4 ACLY ACOT11 ACOT9 ACTB ACTN4 ACVRL1 ACYP1 ADAM30 ADAMTS6 ADAMTSL2 ADAMTSL4 ADAP2 ADARB1 ADCY3 ADGRA3 ADGRB2 ADGRE2 ADGRE5 ADGRG2 ADGRL1 ADGRL4 ADH5 ADI1 ADISSP ADM ADNP ADO ADRA2C ADTRP AEBP1 AFG3L2 AGER AGFG2 AGGF1 AGPAT1 AGT AHCY AHSA1 AJAP1 AK1 AK2 AKAP12 AKAP17A AKAP6 AKAP7 AKAP9 AKIP1 AKIRIN1 AKR1C1 AKR7A2 ALCAM ALDH18A1 ALDH1A3 ALDH7A1 ALDOA ALG3 ALG8 ALKBH1 ALOX5 AMD1 AMPH ANAPC1 ANGEL1 ANGPTL4 ANK1 ANKEF1 ANKRD10 ANKRD12 ANKRD46 ANP32A ANP32B ANP32E ANXA3 ANXA5 ANXA7 ANXA9 AP2M1 AP3D1 AP4E1 AP5M1 AP5Z1 APBB2 APOL2 APOL3 APOOL APPBP2 APTX AQP9 ARAP1 ARCN1 AREL1 ARF1 ARF5 ARFGAP1 ARFGAP3 ARFIP2 ARG2 ARGLU1 ARHGAP33 ARHGAP35 ARHGDIA ARHGDIB ARHGEF16 ARHGEF7 ARID4A ARIH1 ARL15 ARL6IP1 ARL6IP4 ARL6IP5 ARL8B ARMC6 ARMCX4 ARMCX6 ARNT2 ARPC1A ARPC1B ARPC5 ARPP19 ART4 ARVCF ASB7 ASCC1 ASCC3 ASCL1 ASF1A ASF1B ASGR1 ASH2L ASNS ASPHD1 ASPN ASS1 ATAD3A ATF1 ATF5 ATG101 ATMIN ATP10D ATP11B ATP1A1 ATP1A2 ATP1B1 ATP2B3 ATP5F1A ATP5F1D ATP5F1E ATP5IF1 ATP5MC1 ATP5MC2 ATP5MC3 ATP5MF ATP6V0A1 ATP6V0B ATP6V0E2 ATP6V1E1 ATP6V1F ATPAF2 ATRNL1 AUNIP AUP1 AURKA AURKAIP1 AVPR1A AZGP1 B3GALT2 B3GALT4 BAG3 BAIAP3 BAK1 BAP1 BAZ1B BBS9 BCAR3 BCAT1 BCAT2 BCL2L2 BCL7B BCLAF1 BDH2 BECN1 BET1L BHMT2 BICDL1 BID BIN1 BIRC5 BLCAP BLMH BLNK BLTP2 BLVRA BMI1 BMS1 BMX BNIP3 BNIP3L BOP1 BORA BPHL BRCA1 BRCC3 BRD3OS BRD8 BRINP1 BRIX1 BRSK2 BRWD1 BTBD3 BUB1B BUB3 BUD23 BYSL C11orf24 C1D C1QBP C1QTNF1 C1RL C1orf159 C1orf174 C2CD5 C3AR1 C6 C6orf62 C7 CACFD1 CACNA1C CACNA1G CACNA2D1 CACNB3 CACNG3 CADM3 CALML3 CALU CAMK1D CAMK2A CAMKV CAMTA2 CAND2 CANT1 CAP2 CAPG CAPN15 CAPNS1 CAPRIN1 CAPZA2 CARD14 CARHSP1 CASC3 CASKIN2 CASP7 CAST CAV1 CAVIN1 CBFA2T3 CBFB CBX4 CCDC121 CCDC177 CCDC181 CCDC51 CCDC57 CCDC59 CCDC69 CCDC81 CCHCR1 CCIN CCL4 CCN2 CCNA2 CCNB1IP1 CCNB2 CCND1 CCND3 CCP110 CCR2 CCR4 CCT4 CCT7 CD151 CD2 CD226 CD28 CD2AP CD300A CD320 CD40 CD44 CD48 CD55 CD58 CD63 CD84 CD86 CD8A CDA CDC14A CDC20 CDC25A CDC25B CDC25C CDC42 CDC42EP3 CDC45 CDC50A CDCA3 CDCA4 CDCA8 CDH16 CDH9 CDIP1 CDK1 CDK11A CDK2AP2 CDK3 CDK4 CDK6 CDK7 CDKL2 CDKN1A CDKN2A CDKN3 CDON CDR2 CDT1 CEBPB CELF1 CENPA CENPC CENPF CENPN CEP152 CEP164 CEP170 CEP295 CEP350 CEP97 CERK CETN3 CFAP46 CFDP1 CFH CGGBP1 CHAC1 CHAF1A CHAF1B CHCHD2 CHD5 CHEK2 CHERP CHFR CHGA CHI3L1 CHIC2 CHKA CHMP3 CHMP4A CHMP6 CHMP7 CHST7 CHSY1 CHTOP CIB1 CIB2 CIRSR CIZ1 CKAP4 CKLF CKMT2 CKS1B CKS2 CLCN7 CLDN15 CLDN3 CLDN5 CLEC10A CLIC1 CLIC4 CLIP1 CLK3 CLN8 CLSTN1 CLTA CLTB CLTC CLTCL1 CMC2 CMKLR1 CNDP2 CNGA1 CNIH1 CNIH3 CNOT9 CNPY2 CNTLN CNTNAP1 COASY COG4 COIL COL1A1 COL1A2 COL3A1 COL5A1 COLQ COMMD10 COMMD4 COMMD9 COPB1 COPS7A COQ7 CORO1A COTL1 COX16 COX17 COX4I1 COX5A COX6B1 COX8A CPE CPEB3 CPNE3 CPNE7 CPSF1 CPSF6 CPTP CRB1 CRCP CREB3 CREB3L1 CRK CRTAM CRTAP CRYAB CSE1L CSK CSNK1A1 CSNK2A2 CSRNP3 CSRP1 CSRP2 CST7 CSTF1 CTAGE9 CTH CTIF CTLA4 CTNNBIP1 CTNS CTSL CUL2 CUL4B CUX1 CWF19L1 CX3CL1 CXCL5 CXCL9 CXCR6 CYBA CYC1 CYFIP2 CYP2D6 DAAM1 DAB2 DAG1 DAP DARS1 DAZAP1 DBF4 DBF4B DCAF4 DCAF6 DCAF8 DCBLD2 DCTD DCUN1D2 DCX DCXR DDB1 DDX10 DDX11 DDX18 DDX24 DDX42 DDX43 DDX54 DDX56 DEFB1 DEK DENND1B DENND2A DENND2B DENR DERA DESI1 DET1 DFFA DGAT1 DGKQ DGUOK DHCR24 DHDDS DHODH DHX15 DHX35 DIAPH2 DIMT1 DIPK1A DIS3 DKC1 DLD DLG1 DLG3 DLG5 DLGAP1 DLGAP4 DLGAP5 DLK1 DMAC2 DNAAF2 DNAH17 DNAH6 DNAI2 DNAJA2 DNAJA3 DNAJB2 DNAJC1 DNAJC13 DNAJC28 DNAJC4 DNAJC7 DNAJC8 DNASE1 DNM1L DNM2 DNMT3A DOCK3 DOCK4 DOK5 DOLK DOP1A DPY19L4 DPYSL2 DRAP1 DRC4 DSC1 DSC2 DSG3 DTL DTNB DTYMK DUOX1 DUS1L DUSP14 DUSP4 DUSP7 DXO DYNC1I1 DYNC2H1 DYNLT1 DYRK1A DYRK1B E4F1 EBI3 EBNA1BP2 EBP ECD ECH1 ECHS1 ECPAS EDA EDEM1 EEF1A1 EEF1A2 EEF1D EFCAB11 EFHD2 EFL1 EFNA4 EGFL6 EGLN3 EHBP1L1 EHF EHMT2 EIF1 EIF2B2 EIF2B3 EIF2S2 EIF3B EIF3D EIF3F EIF3I EIF3K EIF4A1 EIF4B EIF4E EIF4EBP1 EIF5 ELAC2 ELAVL4 ELK1 ELOC ELP1 ELSPBP1 EMC1 EMC6 EMC8 EMC9 EMCN EMP3 ENO1 ENOPH1 ENTPD1 EP300 EPB41L3 EPB41L4B EPHA5 EPHB1 EPHX2 EPN3 EPRS1 ERAL1 ERBB2 ERICH1 ERLIN1 ESD ESPL1 ESRRA ETAA1 ETF1 ETFA ETFB ETS1 EVC EXO1 EXOC2 EXOSC10 EXOSC2 EXOSC4 EXOSC9 EXT1 EZH1 F2R FADS1 FAHD2A FAM114A1 FAM149A FAM149B1 FAM162A FAM20B FAM216A FAM3A FAM8A1 FANCA FANCI FASN FASTKD4 FAT4 FAXDC2 FBL FBXL7 FBXO21 FBXO34 FBXO42 FBXO9 FBXW2 FEM1B FEN1 FERRY3 FEZF2 FGF5 FGF9 FGFR2 FHL2 FHOD3 FIBP FICD FIG4 FKBP11 FKBP15 FKBP1A FKBP3 FKBP5 FLCN FLNC FLOT2 FLRT1 FOXC1 FOXC2 FOXD2 FOXF1 FOXG1 FOXJ1 FOXJ2 FOXJ3 FOXN1 FOXN2 FOXO3 FOXO4 FPR3 FRMPD4 FRS2 FRY FRZB FSTL3 FUBP1 FUBP3 FURIN FUS FUT1 FUT3 FUT8 FXR2 FZD3 FZD5 G3BP1 G6PD GAB1 GABRA4 GABRA5 GAD2 GADD45A GAL3ST1 GALE GALNT2 GALNT3 GALNT6 GALNT7 GART GAS1 GBP1 GBX2 GCAT GCHFR GDAP2 GDE1 GDF15 GDI1 GDI2 GDPD2 GDPD3 GEMIN2 GET1 GFPT1 GFPT2 GFUS GGCX GGNBP2 GHR GIMAP4 GINS1 GINS2 GINS3 GIT1 GJA1 GJA5 GJC1 GLB1 GLRX2 GLRX3 GLT8D2 GMDS GNAI2 GNAQ GNAS GNB1L GNG12 GNG4 GNG5 GNL3 GNPDA1 GNRH1 GOLGA2 GOLPH3L GOLT1B GOT2 GPATCH2L GPC1 GPD1L GPLD1 GPR22 GPR63 GPR87 GPS1 GPSM2 GPX1 GRAMD2B GRB7 GRIK1 GRIN1 GRN GRPEL1 GRSF1 GRTP1 GRWD1 GSDMB GSPT1 GSS GSTM4 GSTO1 GSTZ1 GTF2A2 GTF2B GTF2E1 GTF2H1 GTF2H5 GTPBP4 GTPBP8 GTSE1 GUCY1A1 H2BC12 H3-3B H6PD HACD1 HACD2 HADHA HAPLN2 HAUS3 HAUS4 HBQ1 HBS1L HCFC1 HDAC2 HDAC5 HDAC6 HELLS HEMK1 HERPUD1 HGH1 HIBCH HIGD1B HIP1R HIVEP2 HJURP HLA-C HLA-DOB HLA-DQA1 HLA-DQB2 HLA-E HMG20B HMGA1 HMGB2 HMGB3 HMGCR HMGCS1 HMGN1 HMGXB4 HMMR HNRNPA2B1 HNRNPA3 HNRNPAB HNRNPDL HNRNPF HNRNPR HNRNPUL1 HOMER2 HOXA1 HOXA3 HOXC4 HPCA HPF1 HPN HPRT1 HRH3 HS2ST1 HSD11B1 HSD17B11 HSD17B12 HSF4 HSP90AB1 HSPA4 HSPA8 HSPD1 HSPH1 HTATSF1 HTR1E IARS1 IARS2 IBTK ICAM2 ICAM5 IER3 IFI16 IFI27 IFNAR2 IFRD2 IFT25 IFT38 IFT52 IFT88 IGFBP4 IGFBP5 IKBKE IL16 IL22RA1 IL24 IL2RA IL36R IL7 ILK ILRUN IMPDH1 IMPDH2 ING3 INHBA INO80B INSIG2 IPO9 IQCE IQCK IQGAP2 IRAK1 IRF1 IRF2BP1 IRF6 IRF9 IRS2 IRX5 ISG20L2 ITGAE ITGB1BP1 ITGB4 ITGB5 ITM2C ITPR3 ITPRID2 IZUMO4 JADE1 JMJD6 JOSD1 JPT1 JUN KALRN KARS1 KAT5 KAT7 KATNB1 KATNIP KCNAB1 KCNAB3 KCNC4 KCND1 KCNIP2 KCNJ12 KCNJ3 KCNJ4 KCNJ9 KCNK3 KCNMA1 KCNMB3 KCTD5 KDELR3 KDM1A KDM2A KDM4C KHDRBS1 KHDRBS2 KHNYN KHSRP KIF11 KIF14 KIF15 KIF17 KIF18B KIF1B KIF20A KIF22 KIF23 KIF2C KIF4A KIFBP KIFC1 KIN KITLG KLF7 KLHDC2 KLHL25 KLHL26 KLHL27 KLK10 KMO KMT5B KRCC1 KREMEN2 KRT10 KRT18 KRT32 KRT8 LAIR1 LAMTOR2 LAMTOR5 LAPTM5 LARP1 LARP4 LARS1 LASP1 LBR LCK LDB2 LDHB LGALS4 LGALS8 LGR4 LIG1 LILRB2 LIPA LLGL1 LMAN1 LMNB1 LMNB2 LMO3 LPAR2 LPAR3 LPAR6 LPGAT1 LPIN1 LRBA LRFN3 LRIF1 LRP10 LRP12 LRP2BP LRPAP1 LRRC20 LRRC40 LRRFIP1 LRRK1 LRRN2 LSM14A LSM2 LSM3 LSM4 LSM5 LSM6 LSM8 LSR LTBP3 LUC7L LUC7L3 LY6E LY6G6C LYPLA1 MACO1 MAD2L1 MAD2L1BP MAFF MAG MAGED1 MAGEL2 MAK16 MAMLD1 MAN2B1 MAN2C1 MAP2 MAP2K2 MAP2K7 MAP3K4 MAP3K5 MAP3K7 MAP4K1 MAPK3 MAPK6 MAPK7 MAPK8 MAPKAPK2 MAPRE3 MARCKSL1 MAST1 MAST2 MAT2A MAU2 MAZ MBD1 MBD4 MBTD1 MCAM MCCC2 MCF2L MCM3 MCM6 MCM7 MCM9 MCMBP MCPH1 MDH1 MDH2 ME1 MEAF6 MECP2 MED12 MED22 MED24 MED6 MED8 MED9 MEST MET METTL1 METTL17 METTL22 METTL5 MEX3D MFAP2 MFN2 MGAT2 MGAT3 MICA MICAL2 MICAL3 MICALL1 MICU1 MID2 MIEF1 MIF MINDY1 MIS12 MIS18A MKNK1 MKRN2 MLEC MLLT11 MMP12 MMP24 MMP9 MMS19 MNX1 MOAP1 MOCS1 MOK MORF4L1 MORF4L2 MOSPD1 MOSPD3 MPG MPHOSPH9 MPP1 MPZL1 MRFAP1L1 MRPL12 MRPL13 MRPL16 MRPL17 MRPL19 MRPL20 MRPL23 MRPL3 MRPL42 MRPL58 MRPS16 MRPS18B MRPS2 MRPS22 MRPS33 MRPS35 MRPS7 MS4A4A MSL2 MSX1 MTF1 MTG1 MTHFD1 MTHFD2 MTIF2 MTMR4 MTO1 MTSS2 MTX2 MXRA5 MYDGF MYF5 MYL4 MYO9B MYT1 MZF1 N4BP1 N4BP3 NAA35 NAA40 NAALAD2 NAGLU NALF1 NAP1L1 NAPA NAT1 NBN NCAPD2 NCAPG2 NCAPH NCAPH2 NCBP1 NCBP2 NCBP3 NCOA4 NCOA6 NCOR2 NCSTN NDC1 NDOR1 NDUFA3 NDUFA5 NDUFA8 NDUFAB1 NDUFB1 NDUFB11 NDUFS3 NDUFS7 NDUFS8 NEBL NECAP1 NECTIN1 NEK11 NEK2 NEK3 NELL2 NENF NEO1 NET1 NEUROD2 NEUROD6 NFKBIA NFKBIL1 NFX1 NFYB NHERF2 NHLRC2 NHP2 NID1 NIN NIPA2 NIPSNAP1 NIPSNAP2 NISCH NIT1 NIT2 NKG7 NKX3-1 NLE1 NLGN3 NLK NME4 NME6 NMI NMT1 NMU NNT NOAZFP NOD1 NOL3 NOL8 NOL9 NOLC1 NOP10 NOP16 NOP56 NOX4 NPC2 NPDC1 NPEPPS NPLOC4 NPM1 NPTX2 NQO1 NQO2 NR2C2 NR2F2 NRIP1 NRIP2 NRL NRN1 NRSN2 NRTN NRXN1 NSA2 NSD3 NT5DC2 NT5DC3 NT5M NUDCD3 NUDT1 NUP107 NUP133 NUP155 NUP160 NUP188 NUP205 NUP62 NUP85 NUP88 NUP93 NVL NXF3 NXPH3 OARD1 OASL OCRL ODC1 OLA1 OLFML3 OLR1 ORAI3 ORM1 OSBP OSBP2 OSBPL10 OSBPL2 OSGIN1 OTUD3 OVOL2 OXA1L OXLD1 P2RX1 PABPC1 PACC1 PACS1 PACSIN2 PADI2 PAICS PAK1IP1 PAK4 PALLD PAM PAM16 PANX1 PAOX PAPPA PAPSS2 PAQR4 PARD6A PARP16 PARP2 PARP4 PAX8 PBK PCCB PCDH7 PCDH9 PCDHB6 PCDHGA3 PCGF2 PCID2 PCK2 PCLAF PCM1 PCMT1 PCNA PCNP PCOLCE PCYOX1L PCYT1B PDCD1LG2 PDCD5 PDCD6IP PDE1C PDE2A PDE5A PDGFD PDIA6 PDLIM2 PDPR PDS5A PDZD8 PEBP1 PEF1 PEG10 PELI1 PEMT PEX3 PEX5L PFKP PFN1 PGAM1 PGK1 PGM1 PGM3 PGM5 PGRMC1 PHACTR4 PHB1 PHF21A PHF24 PHF3 PHGDH PHKG1 PHLDA3 PI4K2A PI4KA PIAS1 PIAS3 PIAS4 PIERCE1 PIGB PIGG PIGL PIGN PIGP PIGQ PIGT PIK3R4 PILRB PIM1 PIN1 PIP4K2B PIP5K1A PIR PITPNC1 PITRM1 PITX1 PITX2 PKD1 PKD2 PKIA PKM PKMYT1 PKN1 PKP1 PLA2G15 PLA2G4A PLAA PLCB3 PLCH2 PLCXD1 PLEK PLEK2 PLEKHM1 PLEKHO1 PLK1 PLK4 PLOD2 PLXNB2 PLXNB3 PMPCB PNKP PNMA1 PNOC PNP PNRC1 POFUT2 POLA1 POLA2 POLB POLD1 POLD2 POLD3 POLDIP2 POLE2 POLG POLG2 POLL POLQ POLR2E POLR2F POLR2G POLR2K POLR3C POLR3D POLR3F POMP POP4 POPDC2 POR POT1 POU2F1 PPARA PPARD PPFIBP1 PPIA PPIE PPIG PPIH PPM1H PPOX PPP1CA PPP1R11 PPP1R12B PPP1R17 PPP1R2 PPP1R37 PPP1R3A PPP1R8 PPP2R2A PPP6C PPP6R1 PPP6R2 PPP6R3 PPWD1 PQBP1 PRAF2 PRC1 PRCC PRDX1 PRDX2 PRDX3 PRDX4 PREP PRIM1 PRIM2 PRKAA1 PRKAA2 PRKAB2 PRKAR1B PRKCI PRKCZ PRKDC PRKG1 PRKX PRMT3 PRMT5 PROS1 PRPF4 PRPS2 PRR7 PRRX1 PRUNE1 PRUNE2 PSAP PSAT1 PSD3 PSIP1 PSMA7 PSMB2 PSMB4 PSMB7 PSMC3IP PSMC4 PSMD1 PSMD14 PSMD2 PSMD4 PSMD8 PSMD9 PSME1 PSME3 PSME4 PSMG1 PSMG2 PSRC1 PTBP1 PTDSS1 PTER PTGS1 PTK2 PTK6 PTOV1 PTPN12 PTPN2 PTPN22 PTPN4 PTPRC PTPRF PTPRO PTPRT PTPRU PTRH2 PTTG1 PUF60 PUS1 PWP1 PXMP2 PYGL QDPR QRICH1 QSER1 R3HCC1 R3HCC1L RAB11B RAB14 RAB1B RAB21 RAB26 RAB29 RAB31 RAB33A RAB4A RAB5A RAB5B RAB6B RABAC1 RAD17 RAD23A RAD51D RAD54B RAE1 RALA RALBP1 RALGDS RALGPS2 RAMP1 RAN RANBP1 RANBP10 RAP1GAP RAP1GDS1 RAP2B RARA RARG RARRES1 RARRES2 RASA1 RASAL1 RASAL2 RASGRF1 RBFOX1 RBM14 RBM15 RBM15B RBM22 RBM23 RBM28 RBM3 RBM41 RBMS2 RBPMS RCAN1 RCN2 RDH11 RECQL5 REEP1 REEP4 REEP5 RELA RENBP REPIN1 RERGL REST RFC2 RFTN1 RFX3 RFX5 RFXAP RGCC RGN RGS11 RGS17 RGS19 RGS7 RHBDD3 RHEB RHOA RHOB RHOC RIBC2 RING1 RIOK3 RIOX2 RIPK2 RIPOR1 RIT1 RLIG1 RNASE1 RNF111 RNF121 RNF13 RNF141 RNF187 RNF25 RNF39 RNF41 RNF8 RNH1 RNPS1 ROBO3 ROBO4 RPA1 RPA2 RPA3 RPA4 RPAP2 RPF1 RPIA RPL11 RPL14 RPL15 RPL19 RPL22 RPL23A RPL24 RPL27A RPL28 RPL29 RPL31 RPL32 RPL35A RPL36 RPL36AL RPL7A RPLP1 RPN2 RPP30 RPP38 RPP40 RPRM RPS15A RPS20 RPS23 RPS24 RPS25 RPS27 RPS27L RPS3A RPS4Y1 RPS6KA1 RPS6KA4 RPS7 RPSA RRAGD RRP1 RRP1B RRP7A RSF1 RSL1D1 RTCB RTF2 RTN2 RTRAF RUNX1T1 RUVBL2 RWDD2A RWDD2B RXYLT1 RYR3 S100A13 S100A5 S100A8 SAC3D1 SAE1 SAMD14 SAMD9 SAR1A SAR1B SBF1 SC5D SCAND1 SCCPDH SCD SCLY SCML1 SCN1B SCRN1 SCYL2 SDC1 SDC3 SDF2 SDHA SDHB SDHD SDS SEC11A SEC23IP SEC61A1 SECTM1 SEH1L SEL1L3 SELENOW SEMA5A SEMA6C SENP7 SERBP1 SERINC5 SERPINB13 SERPINB4 SERPINB7 SERPINB8 SETD3 SETX SEZ6L SF3B1 SF3B4 SFPQ SGCG SGSM2 SH2D2A SH2D3A SH3BGRL SH3BP2 SHARPIN SHB SHFL SHLD2 SHTN1 SIDT2 SIGIRR SIGLEC1 SIGLEC9 SIPA1L3 SIRT2 SIRT4 SIRT5 SKA1 SKI SKIC8 SKP1 SLBP SLC10A3 SLC11A2 SLC12A5 SLC12A7 SLC12A8 SLC14A2 SLC15A2 SLC19A1 SLC1A5 SLC1A6 SLC20A1 SLC23A2 SLC24A2 SLC25A1 SLC25A10 SLC25A11 SLC25A15 SLC25A28 SLC25A3 SLC25A38 SLC25A46 SLC25A6 SLC28A3 SLC29A2 SLC2A11 SLC2A6 SLC2A8 SLC35A2 SLC35B1 SLC35H1 SLC37A4 SLC38A1 SLC39A4 SLC3A2 SLC48A1 SLC49A3 SLC4A3 SLC50A1 SLC52A2 SLC6A9 SLC7A6 SLC7A7 SLC9A2 SLC9A6 SLC9A8 SLC9D1 SLCO1C1 SLIRP SLK SMAP1 SMARCA4 SMARCD2 SMARCE1 SMC4 SMC6 SMCO4 SMG6 SMIM7 SMIM8 SMNDC1 SMO SMPDL3B SMS SMU1 SNAI2 SNAPC1 SNAPC5 SNCB SNF8 SNRNP25 SNRPA1 SNRPC SNRPD1 SNRPD2 SNRPE SNRPF SNU13 SNUPN SNW1 SNX11 SNX16 SNX17 SNX6 SNX7 SOCS1 SOD1 SORD SOX17 SOX3 SOX9 SP3 SPAG4 SPAG5 SPAG7 SPARCL1 SPATA2L SPATA7 SPATS2L SPG21 SPHK1 SPI1 SPINT1 SPOCK2 SPP1 SPRY1 SPTAN1 SPTB SPTBN4 SPTLC1 SPX SREBF2 SRI SRP54 SRPK1 SRPRB SRRD SRRM1 SRSF3 SRSF6 SRSF7 SS18L2 SSBP1 SSH3 SSR1 SSRP1 ST18 ST7 ST8SIA4 STAMBP STAP1 STARD3 STAT2 STAT6 STK24 STK25 STK38L STMN1 STMN3 STON1 STRAP STRN3 STUB1 STXBP1 STYK1 SUCLG2 SUGP1 SUPT16H SUPT7L SUSD5 SUV39H1 SYK SYNCRIP SYNDIG1 SYNE3 SYNGR2 TAC1 TACC3 TAF1 TAF10 TAF1A TAF2 TAF5L TASP1 TBC1D16 TBCD TBL1XR1 TBP TBPL1 TBX21 TBX6 TCEA2 TCEAL2 TCERG1 TCF15 TCF4 TCP1 TDG TDP1 TDRD7 TDRKH TEDC2 TEFM TEKT2 TENM3 TENT4A TEP1 TERF2IP TES TESK1 TESK2 TET3 TEX264 TFB2M TFDP1 TFEB TFEC TFPI TFR2 TGFB1I1 TGFBI TGIF1 TGIF2 THADA THAP11 THBS2 THBS3 THG1L THRA THY1 TIA1 TIMELESS TIMM13 TIMM23 TIMM9 TIMP4 TINAGL1 TIPIN TJAP1 TK1 TKFC TKT TLE1 TLL2 TLN2 TLR3 TM4SF1 TM4SF5 TM7SF2 TM9SF3 TMC5 TMCO1 TMED10 TMED2 TMEFF1 TMEM106C TMEM109 TMEM11 TMEM126B TMEM127 TMEM140 TMEM158 TMEM160 TMEM161A TMEM176B TMEM177 TMEM185B TMEM187 TMEM208 TMEM222 TMEM243 TMEM254 TMEM33 TMEM35A TMEM39A TMEM59L TMEM94 TMEM97 TMEM9B TMOD2 TMPO TMX1 TMX4 TNFRSF10B TNFRSF14 TNFRSF17 TNFRSF21 TNFSF12 TNFSF15 TNFSF8 TNIP1 TNNI3K TNNT3 TOB2 TOE1 TOLLIP TOMM20 TOMM34 TOMM70 TOP2A TOP2B TOP3B TOP6BL TOR1A TP53BP1 TP53BP2 TPD52L1 TPI1 TPM1 TPX2 TRAIP TRAK2 TRAM2 TRAPPC13 TRAPPC3 TRAPPC6A TRAPPC9 TREM2 TRIB3 TRIM13 TRIM2 TRIM28 TRIM46 TRIP13 TRMT61A TROAP TRPC1 TRPC6 TSLIG3A TSNAX TSPAN2 TSPAN3 TSPAN4 TSPAN6 TSPAN7 TSR3 TTK TTLL5 TTPAL TUBA1A TUBA1B TUBA4A TUBB TUBB4A TUBB4B TUBB6 TUBG1 TUBGCP2 TUFM TUSC2 TUT4 TWF2 TXLNA TXNRD1 TYK2 TYMS TYW2 U2AF2 UAP1L1 UBAP1 UBE2C UBE2D1 UBE2M UBE2S UBFD1 UBL4A UBR4 UBR5 UBXN2B UCHL1 UCHL5 UCK2 UFL1 UFM1 UGDH UGT8 ULK2 UMPS UNC119B UNC13A UNG UPF2 UQCR10 UQCRC1 URGCP URI1 URM1 USP1 USP19 USP20 USP22 USP27X USP48 USP49 UTP11 UTP14A UTP18 UTP3 VAC14 VAMP1 VAMP4 VAPA VAPB VAT1 VCP VDAC1 VDAC2 VEGFB VHL VIL1 VILL VKORC1 VPS11 VPS16 VPS26A VPS28 VPS37C VPS4A VRK1 VSIG4 VTN WAC WAPL WASF1 WASHC3 WASHC4 WBP4 WDR1 WDR3 WDR48 WDTC1 WEE1 WFDC1 WIPF2 WNT5A WNT6 WNT7A WSB2 WTAP WWC3 XBP1 XPNPEP2 XPO1 XPO6 XPOT YEATS2 YIPF2 YKT6 YME1L1 YPEL1 YTHDC1 YTHDF1 YTHDF2 YTHDF3 YWHAB YWHAE YWHAH ZBED4 ZBP1 ZBTB1 ZBTB3 ZBTB32 ZBTB39 ZBTB44 ZBTB48 ZBTB7B ZC3H11A ZC3H12A ZC3H4 ZCCHC24 ZCCHC8 ZDHHC18 ZDHHC24 ZDHHC6 ZER1 ZFP2 ZFYVE26 ZHX2 ZKSCAN4 ZMPSTE24 ZNF107 ZNF117 ZNF135 ZNF136 ZNF140 ZNF146 ZNF154 ZNF174 ZNF189 ZNF217 ZNF219 ZNF225 ZNF235 ZNF254 ZNF3 ZNF304 ZNF331 ZNF334 ZNF335 ZNF337 ZNF350 ZNF440 ZNF444 ZNF467 ZNF512B ZNF532 ZNF571 ZNF606 ZNF623 ZNF654 ZNF688 ZNF750 ZNF75D ZNF771 ZNF93 ZNHIT3 ZPR1 ZSCAN16 ZSWIM1 ZSWIM8 ZW10 ZWINT
